Paper: PMC6102628
Source: Rummagene, which extracts columns of genes from supplementary tables. Genes are given as human symbols even where the study used another organism, and not in the table's order.

Column: mmr-18-03-2705.nxml--Target_mRNA
Caption: online Roche Universal ProbeLibrary software. All primers used in this study are listed in **Table I**  Primers used in the present studyACANACTA2 (SMA)BRACHYURY (T)CD44CDH2COL1A2COL2A1FGFR3FOXA2MIXL1NANOGNCAM1PAX6SOX2SOX9TNCVIM
Genes (15): MIXL1 SOX2 FGFR3 CD44 CDH2 NANOG COL2A1 ACAN COL1A2 VIM PAX6 FOXA2 TNC SOX9 NCAM1
